Paper: PMC10315739
Gene lists read by software from the paper's tables and supplementary files (Rummagene). Names were converted to human gene symbols, whatever the organism studied; row order is not kept.

Column: CAM4-12-13522-s001.xlsx-Upregulated-3_sensitive_lines-Unnamed_1
Caption: our analysis, especially for down‐regulated genes (52 upregulated and 102 downregulated) (Figure 3A, Table **S3**)  Table S3  Click here for additional data file
Genes (49): ABCC3, ABHD14B, AKNA, BBC3, BLTP3A, BTG1, CBX4, CD55, CLGN, CLIC4, DNAJC10, EML2, EPRS1, FAM219B, GAA, GDF15, GFPT1, GOLGA8B, GPCPD1, GRB10, GTPBP2, HERPUD1, HMGCL, HSPA13, KDM4A, KIF21B, KLHDC7B, LRP1, MIA3, NGRN, OGT, PABPC1L, PLA2G4C, PLEKHG4, PYCR2, PYGB, R3HDM2, RCN1, RUSF1, SEL1L3, SLFN5, STC2, TMEM230, TNFRSF10B, TPT1, TSC22D3, TTC17, UBE2H, ZKSCAN1

Column: CAM4-12-13522-s001.xlsx-Downregulated-3_sensitive_lines-Unnamed_1
Caption: our analysis, especially for down‐regulated genes (52 upregulated and 102 downregulated) (Figure 3A, Table **S3**)  Table S3  Click here for additional data file
Genes (102): ACAT2, ALYREF, ARL6IP1, ASPM, AURKA, AURKB, BCLAF1, BLM, BUB1, CCNA2, CCNB2, CCNF, CDC20, CDC5L, CDC6, CDCA2, CDCA3, CDCA5, CDK1, CEMIP2, CENPF, CENPO, CENPX, CHAF1B, CHTF18, CLSPN, CSE1L, DDX23, DDX39A, DHFR, DHX15, DHX9, E2F1, E2F7, ECT2, EIF4A3, ERCC6L, ESCO2, ESPL1, EXO1, EZH2, FASN, FEN1, GAS2L1, GINS1, GINS2, H2AX, HJURP, HMGCS1, HNRNPA2B1, HNRNPM, HNRNPR, INCENP, KIF11, KIF18B, KIF23, KPNA2, LDHA, MAD2L1, MASTL, MCM2, MCM4, MCM6, MCM7, MELK, NASP, NCAPD3, NCAPG2, NCAPH, NUP93, ORC1, PBK, PKMYT1, PLK1, PLK4, POLD1, PSMD1, RBM14, RECQL4, RRM1, RRM2, SGO2, SMC2, SMC4, SNRNP25, SPAG5, SRSF3, SUV39H1, TACC3, TICRR, TK1, TONSL, TUBA1B, TUBA1C, TUBB, TUBB4B, UBE2T, UHRF1, WDR62, XRCC5, XRCC6, ZWINT

Column: CAM4-12-13522-s003.xlsx-Upregulated-Unnamed_1
Caption: commonly downregulated genes across all four cell lines by gene ontology (GO) analysis (Table **S1**)  Table S1  Click here for additional data file
Genes (26): AARS1, ADM2, ARHGEF2, ASNS, ATF4, CARS1, CBS, CEBPG, CHAC1, DDIT4, EIF1, EIF4EBP1, GPT2, MTHFD2, NUPR1, PCK2, PMAIP1, PSAT1, PYCR1, SESN2, SHMT2, SLC1A5, SLC7A1, TPP1, TRIB3, YARS1

Column: CAM4-12-13522-s003.xlsx-Downregulated-Unnamed_1
Caption: commonly downregulated genes across all four cell lines by gene ontology (GO) analysis (Table **S1**)  Table S1  Click here for additional data file
Genes (8): ANLN, ATAD2, BIRC5, CCNB1, PRC1, RACGAP1, SACK1D, SHCBP1
